Paper: PMC12259550
Gene lists read by software from the paper's tables and supplementary files (Rummagene). Names were converted to human gene symbols, whatever the organism studied; row order is not kept.

Column: fimmu-16-1604089.nxml-Table_2-Gene
Genes (15): PAX5, EP300, MEF2B, CREBBP, MYD88, CXCR4, CD58, FBXW7, GNA13, BTK, ARID1A, CDKN2B, MYC, KMT2D, TNFAIP3

Column: DataSheet1.docx-0-Tube_2
Genes (6): PTPRC, MME, SPN, CD200, CD19, FCER2

Column: DataSheet1.docx-1-ARID1A
Genes (16): CCND3, CIITA, CDKN2A, CHD2, BCL2, CARD11, CCND1, CDKN2B, ATM, BRAF, BTK, CD58, CD79A, BCL6, B2M, CD79B

Column: DataSheet1.docx-1-CREBBP
Genes (17): CXCR4, KMT2D, FBXW7, FOXO1, KRAS, MAL, EZH2, MYD88, MYC, EP300, ID3, NFKBIE, KMT2A, MEF2B, GNA13, IRF4, NOTCH1

Column: DataSheet1.docx-1-NOTCH2
Genes (17): TCF3, REL, STAT6, PIM1, TNFRSF14, TP53, SOCS1, PTEN, PAX5, SF3B1, NRAS, PTPN11, PRDM1, PLCG2, POT1, TNFAIP3, XPO1

Column: DataSheet1.docx-2-Gene
Genes (24): CDKN2B, BIRC3, MYC, CD79A, NOTCH2, CD58, BTK, TNFAIP3, KMT2D, KRAS, FBXW7, CD79B, GNA13, ARID1A, PAX5, CIITA, MYD88, CXCR4, KMT2A, MEF2B, EP300, BCL2, CREBBP, NFKBIE
